Paper: PMC7935785
Gene lists read by software from the paper's tables and supplementary files (Rummagene). Names were converted to human gene symbols, whatever the organism studied; row order is not kept.

Column: CAS-112-1026-s002.docx-0-Up-regulated_genes
Caption: increases and decreases in expression levels in ANO9‐depleted MKN7 cells are shown in Table **S1**  Table S1‐S6  Click here for additional data file
Genes (17): MGAT1, EZHIP, AKR1C8, ANO9, CA8, GBP1, CNNM1, PCARE, PRAME, GCNT2, VSTM2A, IFITM1, KCNN1, HS3ST2, S100P, LRRC73, C2orf92
